Paper: PMC7448239
Gene lists read by software from the paper's tables and supplementary files (Rummagene). Names were converted to human gene symbols, whatever the organism studied; row order is not kept.

Column: BMRI2020-9502820.nxml--Gene_name
Caption: CS. The hub genes derived from the 5 algorithms in cytoHubba were listed in **Table 1**  The top 20 genes in the PPI network of coexpressed differentially expressed genes were identified by using the five algorithms in cytoHubba. MCC: maximal clique centrality; MNC: maximum neighborhood component; EPC: edge percolated componentSTAT3MMP9CTNNB1MAPK14ESR1SOX9SP1MDM2HGFTLR5THBS1CD163TJP1VIMCD19FGF13TXNCLEC7AARG1NOTCH2
Genes (20): ADGRG3, CD59, CKAP4, CLEC4D, CLEC5A, CTNNB1, ESR1, FCAR, FGF13, HGF, MAPK14, MCEMP1, MDM2, MMP9, SOX9, SP1, STAT3, THBS1, TIMP2, TLR5

Column: BMRI2020-9502820.nxml--Gene_name_1; BMRI2020-9502820.nxml--Gene_name_3
Genes (20): ARG1, CD163, CD59, CKAP4, CLEC7A, CTNNB1, ESR1, FGF13, HGF, MAPK14, MDM2, MMP9, SERPINA1, SOX9, SP1, STAT3, THBS1, TIMP2, TLR5, VCAN

Column: BMRI2020-9502820.nxml--Gene_name_2
Genes (20): CD163, CD19, CD59, CKAP4, CLEC4D, CLEC7A, CTNNB1, ESR1, HGF, MAPK14, MDM2, MMP9, SOX9, SP1, STAT3, THBS1, TIMP2, TJP1, TLR5, VCAN

Column: BMRI2020-9502820.nxml--Gene_name_4
Genes (20): ARG1, CD163, CD19, CLEC7A, CTNNB1, ESR1, FGF13, HGF, MAPK14, MDM2, MMP9, NOTCH2, SOX9, SP1, STAT3, THBS1, TJP1, TLR5, TXN, VIM
